Paper: PMC3510495
Source: Rummagene, which extracts columns of genes from supplementary tables. Genes are given as human symbols even where the study used another organism, and not in the table's order.

Column: gks834.nxml--Gene_symbol
Caption: the environmental stress and are probably a low estimate resulting from the stringent analysis. **Table 3**  Representative upregulated latent 5′SSsSLC10A1TMED10FGD1C1RM6PRVIPR2SDPRGTPBP4RAD21ASF1BHPRT1MYOM2KISS1KIF5AACBD3LBPPIM2CA2NUP35LOXL1C19orf30SCNN1BHDDC2ALG14PPM1DNDUFAB1KIF7RND1RAB6BZNF330
Genes (29): MYOM2, VIPR2, PIM2, HPRT1, CAVIN2, NDUFAB1, ALG14, LBP, SLC10A1, CA2, PPM1D, M6PR, FGD1, KISS1, KIF5A, KIF7, RAD21, SCNN1B, TMED10, RAB6B, NUP35, ASF1B, RND1, ACBD3, GTPBP4, C1R, NOAZFP, LOXL1, HDDC2
